Paper: PMC6579965 (part 2 of 2)
Gene lists read by software from the paper's tables and supplementary files (Rummagene). Names were converted to human gene symbols, whatever the organism studied; row order is not kept.

Column: mmc1.csv--Unnamed_14
Caption: S1 TableGene ontology enrichment analysis of the spleen
Genes (8): CLXN, COMMD6, ITGAD, LRRTM2, MPHOSPH8, RANBP6, RHBG, VMA21

Column: mmc1.csv--Unnamed_16
Caption: S1 TableGene ontology enrichment analysis of the spleen
Genes (8): CCDC24, CLEC7A, GBP5, GPR88, KLF14, PALM2AKAP2, QSER1, RASSF10

Column: mmc1.csv--Unnamed_18
Caption: S1 TableGene ontology enrichment analysis of the spleen
Genes (10): AMPD1, CCNF, GPX4, MRPL33, MYBPHL, PLA2G4B, SMARCD2, TRAPPC2, USP49, ZNHIT2

Column: mmc1.csv--Unnamed_19
Caption: S1 TableGene ontology enrichment analysis of the spleen
Genes (9): ABHD12B, ATF7, CCDC47, DIO3, LEMD1, MIX23, SIAH3, SORT1, TAF1A

Column: mmc1.csv--Unnamed_20
Caption: S1 TableGene ontology enrichment analysis of the spleen
Genes (9): ALDH3B2, CSDE1, GPR62, H3C8, HS3ST3B1, KCNE5, KLF12, UBE2V1, YWHAQ

Column: mmc1.csv--Unnamed_21
Caption: S1 TableGene ontology enrichment analysis of the spleen
Genes (10): ACSF2, ATG4A, CDC20B, CNTD1, H2AC20, H3C7, OR2H2, PSMB11, SCN2A, TNNC1

Column: mmc1.csv--Unnamed_22
Caption: S1 TableGene ontology enrichment analysis of the spleen
Genes (8): CISD3, IGLL1, KCNB2, LST1, MOG, PPP1R3E, R3HDML, SF3B4

Column: mmc1.csv--Unnamed_23
Caption: S1 TableGene ontology enrichment analysis of the spleen
Genes (9): ARPC4, ASS1, DNAAF10, DNAAF4, FBXW10, IL18BP, RC3H2, SLC39A2, TOMM5

Column: mmc1.csv--Unnamed_24
Caption: S1 TableGene ontology enrichment analysis of the spleen
Genes (8): C4B, CCL26, CGN, ITGA10, LY6G6C, PTRH2, RAB11B, TCEAL7

Column: mmc1.csv--Unnamed_25
Caption: S1 TableGene ontology enrichment analysis of the spleen
Genes (10): ADAMTSL3, FNBP1, INSL3, LENEP, LRCH4, MS4A4A, NEU2, PEDS1, SPEF2, SSB

Column: mmc1.csv--Unnamed_26
Caption: S1 TableGene ontology enrichment analysis of the spleen
Genes (7): CHCHD2, CLK2, DOLK, KRTAP9-9, LRIT3, RPL36A, ZNF414

Column: mmc1.csv--Unnamed_27
Caption: S1 TableGene ontology enrichment analysis of the spleen
Genes (9): ALG10B, B3GNT7, CFB, DPH1, EME2, PCDHGA10, RIPPLY1, SYT11, TMEM132B

Column: mmc1.csv--Unnamed_28
Caption: S1 TableGene ontology enrichment analysis of the spleen
Genes (10): BLOC1S1, DEFB130A, F8A1, NAALADL2, PRDM12, PRNP, PTGR2, RNASEK, TOP1, ZBTB34

Column: mmc1.csv--Unnamed_29
Caption: S1 TableGene ontology enrichment analysis of the spleen
Genes (10): ACOT1, CEP76, CTDSP2, EIF5A, ETNK2, FASTKD5, LRRC10B, PCDHGB1, ZBTB10, ZNRD2

Column: mmc1.csv--Unnamed_30
Caption: S1 TableGene ontology enrichment analysis of the spleen
Genes (8): CEP43, D2HGDH, GOLT1A, GPR174, PIN4, SCAMP4, SELENOM, SLC8A3

Column: mmc1.csv--Unnamed_31
Caption: S1 TableGene ontology enrichment analysis of the spleen
Genes (8): AADACL3, ATOH1, CCDC82, FBXO36, GPX4, NR2F1, PCDHGA7, SARS2

Column: mmc1.csv--Unnamed_32
Caption: S1 TableGene ontology enrichment analysis of the spleen
Genes (7): C7, DIO3, GTSF1L, PCDHA6, PRAMEF6, PURB, RPL31

Column: mmc1.csv--Unnamed_34
Caption: S1 TableGene ontology enrichment analysis of the spleen
Genes (9): ACSF2, CCDC24, CITED4, GAL3ST2, KDELR2, KLF14, LMBRD1, MPP4, PCDHA4

Column: mmc1.csv--Unnamed_38
Caption: S1 TableGene ontology enrichment analysis of the spleen
Genes (7): CCDC47, CLEC7A, GTF3C2, H4C6, LENEP, R3HDML, STARD6

Column: mmc1.csv--Unnamed_39
Caption: S1 TableGene ontology enrichment analysis of the spleen
Genes (7): DNAAF10, H2AC11, KRTAP9-9, LST1, MRPL33, MYL6, TGFBRAP1

Column: mmc1.csv--Unnamed_41
Caption: S1 TableGene ontology enrichment analysis of the spleen
Genes (7): C4B, F8A1, GARIN1A, HRCT1, TRAPPC2, TRIM68, VPS25

Column: mmc1.csv--Unnamed_42
Caption: S1 TableGene ontology enrichment analysis of the spleen
Genes (7): CISD3, CTDSP2, EDARADD, INSL3, LEMD1, PABPC4L, RHOG

Column: mmc1.csv--Unnamed_43
Caption: S1 TableGene ontology enrichment analysis of the spleen
Genes (6): GGH, H3C3, POU3F2, TOMM5, TREML2, ZNF414

Column: mmc1.csv--Unnamed_46
Caption: S1 TableGene ontology enrichment analysis of the spleen
Genes (8): AADACL3, ARHGEF10, ARPC4, CEP76, DPH1, OMP, PRNP, STRADA

Column: mmc1.csv--Unnamed_53
Caption: S1 TableGene ontology enrichment analysis of the spleen
Genes (6): ALG6, C2CD4D, DTNB, PIN4, SCO1, UBE2V1

Column: mmc1.csv--Unnamed_54
Caption: S1 TableGene ontology enrichment analysis of the spleen
Genes (6): CDC20B, ENTPD4, GPRIN2, MPHOSPH8, SIAH3, SMARCD2

Column: mmc1.csv--Unnamed_55
Caption: S1 TableGene ontology enrichment analysis of the spleen
Genes (6): CCDC47, FCHO1, GPR62, KRTDAP, PCNP, PSME2

Column: mmc1.csv--Unnamed_56
Caption: S1 TableGene ontology enrichment analysis of the spleen
Genes (6): DNAJB14, R3HDML, SSBP4, TIGIT, TMSB10, TNNC1

Column: mmc1.csv--Unnamed_57
Caption: S1 TableGene ontology enrichment analysis of the spleen
Genes (6): CLEC7A, CNTD1, COX7A1, EEF1G, SP110, TRIM68

Column: mmc1.csv--Unnamed_58
Caption: S1 TableGene ontology enrichment analysis of the spleen
Genes (8): KCNB2, MPP4, RAB9A, RHOG, SLC22A14, TUT1, VPS25, ZNF568

Column: mmc1.csv--Unnamed_59
Caption: S1 TableGene ontology enrichment analysis of the spleen
Genes (9): AP1AR, CISD3, DNAAF4, EML3, GALNT2, GGH, INSL3, KIFC1, TRAPPC2

Column: mmc1.csv--Unnamed_60
Caption: S1 TableGene ontology enrichment analysis of the spleen
Genes (7): GANAB, H4C16, LEMD1, MED20, RNF213, TOMM5, TTPA

Column: mmc1.csv--Unnamed_61
Caption: S1 TableGene ontology enrichment analysis of the spleen
Genes (6): BSCL2, KRTAP9-1, LY6G6C, OMP, RBM12, SYNE1

Column: mmc1.csv--Unnamed_62
Caption: S1 TableGene ontology enrichment analysis of the spleen
Genes (8): CEACAM1, GNG3, LRCH4, LUZP4, MLYCD, PROK1, SHKBP1, STARD6

Column: mmc1.csv--Unnamed_63
Caption: S1 TableGene ontology enrichment analysis of the spleen
Genes (6): HNRNPUL2, ITGAD, LRIT3, PHLDB3, PRNP, SVIP

Column: mmc1.csv--Unnamed_64
Caption: S1 TableGene ontology enrichment analysis of the spleen
Genes (7): ATG4A, DPH1, FASTKD5, PRSS36, RPL13A, TIPE3, TTC9C

Column: mmc1.csv--Unnamed_65
Caption: S1 TableGene ontology enrichment analysis of the spleen
Genes (6): CCDC61, GARIN1A, NLRC5, PALM2AKAP2, SLC8A3, ZBTB3

Column: mmc1.csv--Unnamed_66
Caption: S1 TableGene ontology enrichment analysis of the spleen
Genes (6): ARPC4, CCDC82, EIF5A, MPST, RNASEK, SHPRH

Column: mmc1.csv--Unnamed_70
Caption: S1 TableGene ontology enrichment analysis of the spleen
Genes (6): BRMS1, KRTDAP, OR2H2, PATE2, PRDM12, PURB

Column: mmc1.csv--Unnamed_72
Caption: S1 TableGene ontology enrichment analysis of the spleen
Genes (8): COX7A1, CTSF, FBXW10, GAL3ST2, IL18BP, PIN4, PPIA, PSMB9

Column: mmc1.csv--Unnamed_73
Caption: S1 TableGene ontology enrichment analysis of the spleen
Genes (6): ASCL4, CASS4, CCL26, CLEC7A, ITGA10, ZNF568

Column: mmc1.csv--Unnamed_74
Caption: S1 TableGene ontology enrichment analysis of the spleen
Genes (7): ADAMTSL3, AP1AR, CCNF, GALNTL6, PEDS1, RIPOR3, UBE2V1

Column: mmc1.csv--Unnamed_75
Caption: S1 TableGene ontology enrichment analysis of the spleen
Genes (6): CDC20B, CHCHD2, MGST2, RAB9A, TAF1A, TMSB10

Column: mmc1.csv--Unnamed_76
Caption: S1 TableGene ontology enrichment analysis of the spleen
Genes (7): BIN2, CEACAM1, CFB, KLF12, MAFB, TMEM132B, TRAPPC2

Column: mmc1.csv--Unnamed_77
Caption: S1 TableGene ontology enrichment analysis of the spleen
Genes (8): BLOC1S1, LEMD1, MPP4, PHLDB3, PSMB11, R3HDML, RASSF10, TOP1

Column: mmc1.csv--Unnamed_78
Caption: S1 TableGene ontology enrichment analysis of the spleen
Genes (7): DNAAF10, EIF2S2, KIFC1, LRRC10B, LUZP4, PPP1R3E, TIPE3

Column: mmc1.csv--Unnamed_82
Caption: S1 TableGene ontology enrichment analysis of the spleen
Genes (8): ABCB5, ARPC4, DEFA3, GARIN1A, POU3F2, RBM12, SARS2, THBD

Column: mmc1.csv--Unnamed_83
Caption: S1 TableGene ontology enrichment analysis of the spleen
Genes (7): GTSF1L, ISM1, MS4A4A, PATE2, SHKBP1, SNRPE, TCEAL7

Column: mmc1.csv--Unnamed_84
Caption: S1 TableGene ontology enrichment analysis of the spleen
Genes (6): ARFIP1, FPR3, FRYL, NEU2, PDZD7, RIPPLY1

Column: mmc1.csv--Unnamed_85
Caption: S1 TableGene ontology enrichment analysis of the spleen
Genes (6): CITED4, ITPRIPL1, PCDHGA9, PRNP, PTGR2, RPL36A

Column: mmc1.csv--Unnamed_86
Caption: S1 TableGene ontology enrichment analysis of the spleen
Genes (6): ACOT1, B3GNT7, CASS4, FASTKD5, NAALADL2, PALM2AKAP2

Column: mmc1.csv--Unnamed_87
Caption: S1 TableGene ontology enrichment analysis of the spleen
Genes (6): GPR174, PCDHGB1, PRDM12, RIPOR3, SHPRH, SLC8A3

Column: mmc1.csv--Unnamed_88
Caption: S1 TableGene ontology enrichment analysis of the spleen
Genes (7): ATOH1, BRMS1, GOLT1A, MAFB, MYL6, USP49, ZNRD2

Column: mmc1.csv--Unnamed_90
Caption: S1 TableGene ontology enrichment analysis of the spleen
Genes (8): B3GALT5, EIF2S2, KCNE5, KDELR2, PABPC4L, PCDHA4, TGFBRAP1, VMA21

Column: mmc1.csv--Unnamed_92
Caption: S1 TableGene ontology enrichment analysis of the spleen
Genes (7): CTSF, FBXW10, HRCT1, KLF14, MPHOSPH8, RANBP6, TTLL9

Column: mmc1.csv--Unnamed_93
Caption: S1 TableGene ontology enrichment analysis of the spleen
Genes (6): GBP5, PEDS1, PSME2, PTAR1, SERPINE3, TMSB10

Column: mmc1.csv--Unnamed_102
Caption: S1 TableGene ontology enrichment analysis of the spleen
Genes (7): GARIN1A, GRK6, SCN2A, SIAH3, SYNE1, TIA1, ZNF414

Column: mmc1.csv--Unnamed_103
Caption: S1 TableGene ontology enrichment analysis of the spleen
Genes (7): B3GALT5, EGR4, EME2, GPR62, IGLL1, RBM12, SNRPE

Column: mmc1.csv--Unnamed_104
Caption: S1 TableGene ontology enrichment analysis of the spleen
Genes (8): ATG4A, CEP76, EIF4E1B, FPR3, RC3H2, SHKBP1, TBPL1, TNNC1

Column: mmc1.csv--Unnamed_106
Caption: S1 TableGene ontology enrichment analysis of the spleen
Genes (6): ARPC4, D2HGDH, DNAAF4, FNBP1, H2AC13, PTAR1

Column: mmc1.csv--Unnamed_107
Caption: S1 TableGene ontology enrichment analysis of the spleen
Genes (8): DOLK, FBXO36, GPRIN2, MED20, PALM2AKAP2, QSER1, RPS27, TCEAL7

Column: mmc1.csv--Unnamed_108
Caption: S1 TableGene ontology enrichment analysis of the spleen
Genes (7): ALG10B, LY6G6C, MYL6, NEU2, PCNP, RPL31, SHPRH

Column: mmc1.csv--Unnamed_109
Caption: S1 TableGene ontology enrichment analysis of the spleen
Genes (7): ABHD12B, BRMS1, COMMD6, LRCH4, RPL36A, RPS13, TIGIT

Column: mmc1.csv--Unnamed_110
Caption: S1 TableGene ontology enrichment analysis of the spleen
Genes (9): B3GNT7, DEFB130A, EEF1G, KCNE5, LMBRD1, LRIT3, PABPC4L, PSMB9, ZNHIT2

Column: mmc1.csv--Unnamed_113
Caption: S1 TableGene ontology enrichment analysis of the spleen
Genes (6): ALDH3B2, EVI2B, FBXW10, GANAB, GPX4, PIN4

Column: mmc1.csv--Unnamed_114
Caption: S1 TableGene ontology enrichment analysis of the spleen
Genes (7): BSCL2, CTSF, DIO3, GALNTL6, ITGA10, RNASEK, SCN2A

Column: mmc1.csv--Unnamed_116
Caption: S1 TableGene ontology enrichment analysis of the spleen
Genes (7): ACSF2, ASCL4, C2CD4D, HNRNPUL2, RC3H2, TMSB10, TRIM68

Column: mmc1.csv--Unnamed_117
Caption: S1 TableGene ontology enrichment analysis of the spleen
Genes (6): BIN2, CFB, MOG, RHOG, SIAH3, TTC9C

Column: mmc1.csv--Unnamed_118
Caption: S1 TableGene ontology enrichment analysis of the spleen
Genes (9): ASS1, BLOC1S1, FNBP1, GGH, GPR62, MPP4, PURB, RASSF10, ZBTB3

Column: mmc1.csv--Unnamed_119
Caption: S1 TableGene ontology enrichment analysis of the spleen
Genes (6): DOLK, LRRC10B, MPST, RAB11B, TNNC1, TTPA

Column: mmc1.csv--Unnamed_120
Caption: S1 TableGene ontology enrichment analysis of the spleen
Genes (7): ALG10B, B3GNT6, CSF2RB, GAL3ST2, KCNB2, LENEP, PLA2G4B

Column: mmc1.csv--Unnamed_121
Caption: S1 TableGene ontology enrichment analysis of the spleen
Genes (7): COMMD6, DNAAF4, H3C8, KRTAP9-9, NCF4, OMP, STARD6

Column: mmc1.csv--Unnamed_126
Caption: S1 TableGene ontology enrichment analysis of the spleen
Genes (7): GPX4, MS4A4A, NLRC5, PPIA, SCAMP4, SHKBP1, SNRPE

Column: mmc1.csv--Unnamed_129
Caption: S1 TableGene ontology enrichment analysis of the spleen
Genes (7): ACSF2, CCNF, CTSF, NAALADL2, POU3F2, PRAMEF6, USP49

Column: mmc1.csv--Unnamed_130
Caption: S1 TableGene ontology enrichment analysis of the spleen
Genes (6): ABHD12B, MOG, PCDHGB1, PURB, RPS27, TAF1A

Column: mmc1.csv--Unnamed_131
Caption: S1 TableGene ontology enrichment analysis of the spleen
Genes (6): ASS1, CCDC24, GOLT1A, KCNE5, KLF12, KRTDAP

Column: mmc1.csv--Unnamed_133
Caption: S1 TableGene ontology enrichment analysis of the spleen
Genes (7): COX7A1, FBXW10, LENEP, PCDHGA7, PPP1R3E, RPS13, SMARCD2

Column: mmc1.csv--Unnamed_134
Caption: S1 TableGene ontology enrichment analysis of the spleen
Genes (6): CCDC47, ITGA10, KRTAP9-9, PCDHA6, SLC39A2, ZNF568

Column: mmc1.csv--Unnamed_136
Caption: S1 TableGene ontology enrichment analysis of the spleen
Genes (7): CEACAM1, CNTD1, EDARADD, F8A1, NR2F6, PCDHA4, SYNJ2BP

Column: mmc1.csv--Unnamed_137
Caption: S1 TableGene ontology enrichment analysis of the spleen
Genes (9): CFB, CTDSP2, GALNT2, PHLDB3, POU3F2, RHBG, SERPINE3, SPEF2, VPS25

Column: mmc1.csv--Unnamed_139
Caption: S1 TableGene ontology enrichment analysis of the spleen
Genes (7): CCDC61, ENTPD4, LRRC10B, RBM12, SCAMP4, TOMM5, UGT2A1

Column: mmc1.csv--Unnamed_144
Caption: S1 TableGene ontology enrichment analysis of the spleen
Genes (5): ATOH1, EIF5A, PATE2, SHPRH, SIAH3

Column: mmc1.csv--Unnamed_145
Caption: S1 TableGene ontology enrichment analysis of the spleen
Genes (5): ARFIP1, ENTPD4, GPR62, SMARCD2, USP49

Column: mmc1.csv--Unnamed_148
Caption: S1 TableGene ontology enrichment analysis of the spleen
Genes (5): CNTD1, KCNB2, KLF14, RIPOR3, SYNE1

Column: mmc1.csv--Unnamed_149
Caption: S1 TableGene ontology enrichment analysis of the spleen
Genes (5): DNAAF4, FBXW10, MGST2, MYL6, VPS25

Column: mmc1.csv--Unnamed_150
Caption: S1 TableGene ontology enrichment analysis of the spleen
Genes (5): CISD3, ITGA10, MAFB, MED20, RPS13

Column: mmc1.csv--Unnamed_153
Caption: S1 TableGene ontology enrichment analysis of the spleen
Genes (5): CDC20B, CFB, LRIT3, SYNE1, TTLL9

Column: mmc1.csv--Unnamed_156
Caption: S1 TableGene ontology enrichment analysis of the spleen
Genes (5): C4B, EIF5A, ISM1, RNASEK, SERPINE3

Column: mmc1.csv--Unnamed_163
Caption: S1 TableGene ontology enrichment analysis of the spleen
Genes (6): C2CD4D, D2HGDH, FASTKD5, GAL3ST2, GALNTL6, GRK6

Column: mmc1.csv--Unnamed_164
Caption: S1 TableGene ontology enrichment analysis of the spleen
Genes (5): B3GALT5, FBXO36, GALNTL6, SLC8A3, UBE2V1

Column: mmc1.csv--Unnamed_165
Caption: S1 TableGene ontology enrichment analysis of the spleen
Genes (5): CDC20B, EIF4E1B, RPL31, RPS27, SIAH3

Column: mmc1.csv--Unnamed_167
Caption: S1 TableGene ontology enrichment analysis of the spleen
Genes (7): BIN2, C7, DNAAF10, LMBRD1, MYL6, PTAR1, TNNC1

Column: mmc1.csv--Unnamed_168
Caption: S1 TableGene ontology enrichment analysis of the spleen
Genes (5): BIN2, KDELR2, QSER1, RASSF10, RPS13

Column: mmc1.csv--Unnamed_170
Caption: S1 TableGene ontology enrichment analysis of the spleen
Genes (5): DNAAF4, EDARADD, PABPC4L, PLA2G4B, PSME2

Column: mmc1.csv--Unnamed_171
Caption: S1 TableGene ontology enrichment analysis of the spleen
Genes (7): ATF7, MED20, PLA2G4B, POU3F2, PRNP, SYNJ2BP, ZNHIT2

Column: mmc1.csv--Unnamed_172
Caption: S1 TableGene ontology enrichment analysis of the spleen
Genes (5): ATF7, FASTKD5, H3C8, LY6G6C, MIX23

Column: mmc1.csv--Unnamed_173
Caption: S1 TableGene ontology enrichment analysis of the spleen
Genes (6): CERKL, CLEC7A, H3C7, H3C8, LRCH4, SLC8A3

Column: mmc1.csv--Unnamed_175
Caption: S1 TableGene ontology enrichment analysis of the spleen
Genes (5): CCDC82, RAB9A, RHOG, SCN2A, SERPINE3

Column: mmc1.csv--Unnamed_176
Caption: S1 TableGene ontology enrichment analysis of the spleen
Genes (6): C7, GGH, IGLL1, MS4A4A, RNASEK, TRAPPC2

Column: mmc1.csv--Unnamed_177
Caption: S1 TableGene ontology enrichment analysis of the spleen
Genes (5): LEMD1, MS4A4A, PCDHGA10, RC3H2, TTPA

Column: mmc1.csv--Unnamed_179
Caption: S1 TableGene ontology enrichment analysis of the spleen
Genes (5): FNBP1, LUZP4, NAALADL2, OMP, PCDHGA9

Column: mmc1.csv--Unnamed_180
Caption: S1 TableGene ontology enrichment analysis of the spleen
Genes (6): DOLK, MLYCD, MPHOSPH8, NAALADL2, PCDHGB1, PURB

Column: mmc1.csv--Unnamed_182
Caption: S1 TableGene ontology enrichment analysis of the spleen
Genes (7): ATG4A, CLEC7A, COMMD6, ENTPD4, GAL3ST2, PCDHA1, RPL13A

Column: mmc1.csv--Unnamed_186
Caption: S1 TableGene ontology enrichment analysis of the spleen
Genes (5): LEMD1, NEU2, PCDHA4, SELENOM, SIAH3

Column: mmc1.csv--Unnamed_189
Caption: S1 TableGene ontology enrichment analysis of the spleen
Genes (5): GBP5, KRTDAP, PRDM12, TNNC1, YWHAQ

Column: mmc1.csv--Unnamed_190
Caption: S1 TableGene ontology enrichment analysis of the spleen
Genes (6): ACSF2, ARPC4, DNAJB14, EDARADD, UGT2A1, ZNRD2

Column: mmc1.csv--Unnamed_191
Caption: S1 TableGene ontology enrichment analysis of the spleen
Genes (8): COX7A1, GTF3C2, H4C16, KCNB2, MOG, PIN4, POU3F2, TCEAL7

Column: mmc1.csv--Unnamed_192
Caption: S1 TableGene ontology enrichment analysis of the spleen
Genes (6): ASS1, DNAAF4, MRPL33, NEU2, SYNE1, ZNF568

Column: mmc1.csv--Unnamed_195
Caption: S1 TableGene ontology enrichment analysis of the spleen
Genes (5): CEACAM1, KRTAP9-9, LRCH4, PRDM12, TMSB10

Column: mmc1.csv--Unnamed_216
Caption: S1 TableGene ontology enrichment analysis of the spleen
Genes (5): CTSF, H3C8, NAP1L2, THBD, TOMM5

Column: mmc1.csv--Unnamed_229
Caption: S1 TableGene ontology enrichment analysis of the spleen
Genes (5): PCDHA6, QSER1, RASSF10, RBM12, UBE2V1

Column: mmc1.csv--Unnamed_234
Caption: S1 TableGene ontology enrichment analysis of the spleen
Genes (5): GBP5, KCNE5, MIX23, SHPRH, SYNE1

Column: mmc1.csv--Unnamed_241
Caption: S1 TableGene ontology enrichment analysis of the spleen
Genes (5): CFB, FASTKD5, FNBP1, GOLT1A, ITGA10

Column: mmc1.csv--Unnamed_242
Caption: S1 TableGene ontology enrichment analysis of the spleen
Genes (5): BLOC1S1, DOLK, PCDHA1, PEDS1, SLC8A3

Column: mmc1.csv--Unnamed_243
Caption: S1 TableGene ontology enrichment analysis of the spleen
Genes (5): ALG10B, CCDC82, CFB, LRRC10B, PCDHGA7

Column: mmc1.csv--Unnamed_244
Caption: S1 TableGene ontology enrichment analysis of the spleen
Genes (5): BLOC1S1, C7, COMMD6, PCDHA6, PSMB9

Column: mmc1.csv--Unnamed_254
Caption: S1 TableGene ontology enrichment analysis of the spleen
Genes (5): ASS1, ATF7, RAB9A, RPS13, RPS27

Column: mmc1.csv--Unnamed_255
Caption: S1 TableGene ontology enrichment analysis of the spleen
Genes (5): H3C8, MYL6, PABPC4L, RAB11B, TRAPPC2

Column: mmc1.csv--Unnamed_256
Caption: S1 TableGene ontology enrichment analysis of the spleen
Genes (5): H3C7, LEMD1, LENEP, RPS13, SYNJ2BP

Column: mmc1.csv--Unnamed_267
Caption: S1 TableGene ontology enrichment analysis of the spleen
Genes (5): C2CD4D, PCDHA6, PIN4, PRAMEF6, SIAH3
